Paper: PMC10191846
Source: Rummagene, which extracts columns of genes from supplementary tables. Genes are given as human symbols even where the study used another organism, and not in the table's order.

Column: 41417_2022_Article_578.nxml--Gene_name
Caption: in OSCC and potential targeted therapies available or in development targeting these genes (Table **4**)  The fold change, adjusted p-value, reported role in OSCC and therapeutics that are known to target genes upregulated in NCBP2-overexpressing patientsALDH1A1EPCAMFGF1FGF2FGFR4FN1HDAC8IGF2BP2IGFBP2PRKCASOX2TWIST1
Genes (12): FN1 IGFBP2 FGF2 FGF1 PRKCA TWIST1 HDAC8 IGF2BP2 SOX2 EPCAM FGFR4 ALDH1A1
